Gene lists read by software from the paper's tables and supplementary files (Rummagene). Names were converted to human gene symbols, whatever the organism studied; row order is not kept.

Genes (1955): TSPYL5 ZNF667 CEP350 RSPH3 GTSE1 UBE2T USP2 RPGRIP1L MAF AKR1C3 NRCAM MACROD2 HEY1 LMO3 ARMC8 HELLS CASZ1 ZBTB26 LTN1 SLCO5A1 NSUN3 RESF1 ERCC4 ACSL4 TPSAB1 MRPL42 MGAT4C DNAJC18 ANKH VPS13B FGF13 MAP4K5 SCUBE3 NADK2 RADX THSD7A PRTG TANC1 APBA2 RAB5A PRKACB FBXO45 PAPSS2 PMP22 ZNF655 ABHD2 CERT1 SKIC8 SMPDL3A RAPH1 SCAF4 S100A4 VAMP5 CENPI KIAA0232 BCL2L10 BRCA2 CPNE3 FSD1L MAGEL2 FAM107B FKBP9 EPHB3 EMP2 CYRIB TIAM1 PXDNL TANK RGS7BP MBNL2 HECTD2 EMC1 GSPT1 PTPRK KNL1 ARGLU1 TTBK2 ITGB1BP1 RFX3 MBNL1 ZBED8 GARIN4 HTATSF1 UACA MAFB SCYL3 ZNF385B CFL2 SLC16A7 CFD TRIP11 MAP9 SRRD CAMK4 NFIB PIAS1 SPON1 FRMD4B FKBP7 NCK1 CHST11 NTN1 SMIM14 KCND2 ADCY1 CUX1 MED28 ZNF518B RSF1 IL17F RHBDF1 GGCX WAC ELF1 SLC27A6 RBM18 RAB40B CNOT4 RNF207 SPARCL1 USP31 HIC2 HECW2 CCDC160 THUMPD3 SLC26A2 AGO3 WDR17 DES PNISR VAT1L CXCL12 IRAK3 ARHGAP18 ZNF254 CDK14 PDE3B ACTA1 RNF166 SOX9 H2AZ2 GEN1 TTLL5 HTR2C PAX3 SHISA3 DRAXIN DYNC2LI1 KRAS ST8SIA1 TMEM37 EEF1AKMT1 ST6GALNAC5 ZFP36L1 SPRED2 NAAA MRPS16 IGFN1 TBX15 NNT CDK19 LTBP4 ATF7 CYCS ACRBP DNAAF4 ANKRD13C EFNA5 COL5A2 ARHGAP32 FHOD3 ADAMTS9 SNCA ACTA2 SMC5 HOXB6 UBQLN2 UNC80 ZNF780A AGPAT3 ZNF764 SLITRK5 PARD6G LIN7A SPAG9 FANCB MORN2 SALL3 RSBN1 RBM41 TCF4 TMEM74 TSPAN7 FBN1 RGMB PLEKHA8 ZNF169 MAG B3GNT5 CLDN11 NSD2 FZD1 SIGLEC7 CNTN3 DNMT3A APPBP2 ABHD5 PRIMPOL KLHL28 NUSAP1 TIPE1 PKIB PRMT2 CLIP3 EPHA7 AMOTL1 CUL4B BEND5 PGGT1B E2F2 AMN1 F11R WARS2 CIMAP1A IKZF2 BIRC7 PRR15 S100A7A MTNAP1 CCND1 SMIM24 SBNO2 MAD2L1 TENM4 ESCO1 ATP5IF1 PSEN1 PNMA2 MT-ATP6 PTGER3 DNAJC28 LCORL ZNF599 ZBTB6 ERVH48-1 RDH13 CINP GALNT3 ZNF248 UBE2Q1 NFASC TGFBR3 THAP9 MARK1 INVS CCN1 KCNF1 ZSCAN18 CEP70 CYP26A1 PTGR2 WBP11 UBE2J1 ZNF717 RNF217 EMSY EML4 GRK5 NAPA RECK WDR76 SLC5A12 SPATS2 SOX15 KBTBD3 KMT2C PSD3 HS3ST5 SREK1 CCNT2 RSRC1 ZFP42 ZNF148 SMARCE1 SYTL2 MTAP ERCC8 GALK2 ZNF567 L3MBTL1 ERAP1 HIBADH PROS1 PTAR1 DCTN5 FUT9 SRSF12 TPBG RNF19A OSTM1 REC8 USP10 ZNF25 NHS ST8SIA4 ZEB2 TRAPPC9 EPHA3 DENND2B PCDH18 TYSND1 TIFA CALN1 GPATCH2L SOX1 PHF3 ATP6V1D DENR GGA1 STC1 NEK3 SNAI2 RAB30 AKAP9 PTCH1 ZFYVE26 KDM8 ABLIM2 PPM1L GRB14 CEP57 OTOP2 CD58 PITPNM3 ACP6 STS ARMH1 CEP290 LRP4 STXBP5L RAD52 CDON ADAM22 THRAP3 TRIM4 CDCA7 EPS8 SPDEF TOX2 INTS7 CCDC88A ADGRL3 HUS1B HDX ANGPTL2 MALL PREPL SMARCA2 RNF150 TOP2A TMEM169 RTF2 NTS YKT6 SIPA1L2 KPNA1 ZNF814 C18orf54 ZNF503 TRERF1 ENPP4 PARP8 ICE2 USP1 EIF3M METTL14 POFUT2 CDH10 SLC4A8 NLRP2 TRIM45 CNRIP1 GRIA3 ALDH6A1 ADORA1 HAPSTR1 BRMS1L HOXA10 GIPC3 TNMD SLC9D1 ZNF823 BCAR3 C11orf71 HLA-DPA1 PRB1 KLHDC7A ZNF529 TNFRSF19 OGFRL1 CCDC18 MYLK PARD6B CRACR2A AK7 WASF2 CACNB1 SPEN GNG11 FAM20B ANKRD6 RAB29 GART COL11A1 ZNF207 INTS6L CCDC13 TBC1D32 PTEN RSL1D1 RBM27 CFTR PLA2G2A NCS1 NHSL1 ADAMTS6 GABARAPL1 BIRC5 NCBP3 CCSER2 AFF3 MED4 FBXO5 TPCN1 PDX1 YPEL2 C11orf87 PWWP3B CFAP300 FOSB LPIN1 ZNF84 SPATA2 KIN SCML1 DLGAP1 ZNF287 CXCR4 HDAC4 DCAF17 PDE10A HDAC8 THAP2 RAD50 DDX17 DNAJC3 HLA-DQB1 PREX2 CCDC77 ADAMTS2 KLK8 SNX13 NUP62 ZRANB3 KLHDC8B BOC HTRA2 CDC42 DZIP1 SLF1 SRGAP2C SEC62 RHOBTB3 STON1 SSR1 RNF182 PIWIL2 SCN4B ZNF431 NR3C1 CLK4 POLR1B PLBD2 C2CD4B CPS1 NRP2 PDGFRA TOR1AIP2 PPM1A TBL1X ASTE1 VPS50 C2CD3 LSM11 STK4 RC3H1 PRKD3 CRLS1 CTNND2 EPM2AIP1 CTDSPL2 PTPN13 ZNF558 TIPRL CHMP4C APEX2 FZD3 SNX16 FAM43A ENPP5 TSPAN16 TTC7B RUNDC3B CSAD RBM14 VIM MDH1B FBXL4 JRKL PITPNC1 ADRA2A CTU2 GPR161 ABI1 DIS3 ZNF658 RUBCNL SAMTOR ZNF711 WDR37 CDK5R1 MANEA LHX2 TOP1 SLC25A37 RBM8A FAM167A CLIP1 TAF1B FBXW2 LRRC8B CHP1 KLF12 BICD2 NUDT18 REEP1 SLC22A7 SYCP1 ZNF75D YAF2 EML1 CLASP2 SOS1 POU3F2 NFAT5 AEBP2 BCLAF1 FXR1 GREB1L NEFM CD7 PARVB GRAMD1C HDAC9 SLC5A3 USP34 NAV1 MBNL3 MT-ND2 ZNF624 PHF20L1 B3GLCT ABRAXAS1 PLEKHG1 SOX5 IRX5 DLL1 PGAP1 SMAD4 ZMYM6 TCF12 SMIM8 MRPL19 METTL8 TMEM156 TNNI3K LIX1 HCN1 ARL4C SNRPA1 GPM6A CREBRF PPP1R17 FAM219B MAP1A ZNF83 EGR2 NDUFB6 KIF26A VAPA SLFN12 TFPI2 VCAM1 SRD5A1 ATP1A2 AMHR2 TOX CACNA1S RIN2 SLC25A47 ATP10D TMTC1 LRRIQ3 RAB3C WDR41 MICAL2 GXYLT2 ARL6 FAABTP PHACTR2 PLCB4 ADAMTS19 MEIS2 FABP3 HP PTGR3 MKLN1 FUT6 TMEM151B ELAVL1 VGF MAP2K6 PAPOLG TBXA2R LOC389831 CASR GLT1D1 SMAD5 LSM8 RORB ZNF141 KLHL4 ZNF184 IFT172 DIPK1A CDC42SE2 CIB2 HGF KBTBD11 ANKRD36 SIK3 STRBP TRIM23 OR1J2 CCDC126 EPHA4 FOSL1 ZNF709 MRPL39 MARF1 NSUN6 PLAT WDR19 FRY CASP8 KLHL14 ZDHHC21 COL1A2 GPRC5B LARS1 BCL11B PKP4 MVB12B NAA16 MBD5 CDK12 CCDC186 TSC22D2 IL17RB FAM162A CARD8 NIPBL NCOA6 STK17B TMEM255A MUC5AC EFEMP1 SERPINB6 ZNF585A MNT PHF20 DOCK11 CNOT7 PDGFC IGH TWF1 FAM170A TMEM170B DRD2 KCTD12 GNPDA2 FEM1C TFB1M OSBPL8 RHBDD1 ZSCAN5A C5orf24 EID2B NXPH2 CST11 STXBP6 RASSF2 DNAH7 MYBL1 DYNC1H1 SCAMP1 F8 ARHGAP5 BCLAF3 ADAM12 SNX21 RBM39 LRIG2 NRG3 SNIP1 SUOX ELAVL4 RDX IDH2 UGT3A1 N4BP2L1 GEMIN8 LIMCH1 KIF13A MCUR1 COPS8 ASCL1 ZMYM1 YPEL1 BTBD7 SLC25A53 TRIM14 ZNF883 PAPPA FAT4 SLC35D1 VWA5B1 OSBPL6 TBC1D2B KHDRBS1 ZBTB37 COL12A1 RNF14 HMCN1 ABCG1 CYRIA ORMDL1 MPV17L PDE7A CSMD2 SERTAD2 NCOA7 EFNA2 MACROH2A1 HDAC6 CACNB2 TNKS2 TAF1A GLRB RAB14 CNTNAP2 ZXDA RAB3B HOXD4 ZFP91 DDX60 SPX ATRX SRSF1 PAQR5 USP30 AHI1 TIAM2 LEF1 DAB1 USP53 PARVG INSIG1 SLC35F5 RAI1 JAM2 KIAA1549 MRPS5 DOCK8 EIF4E3 SULF1 ASPM ST3GAL6 SLMAP SLC2A3 MEF2A DYNC1I2 IFT57 KMT2E GAB1 HMX2 SPINK5 MBD6 RABL3 MYO10 IGFLR1 NDNF CCNG2 SCAF11 TAF9B DORIP1 SLIT2 LPAR1 WWTR1 CRIPT CRYZ RIGI TLE4 CYP1B1 NCOA3 FBXO9 MARCKS MED31 RBBP4 MAML3 ORC5 TMCC3 HSD17B6 DSPP PIK3C3 BBS12 C2orf80 IRX2 ATRNL1 ILF3 SCARF2 DPP4 CDAN1 UCN2 PLXNC1 MEX3A TNXB SATB2 DBT PALB2 ACKR3 FAM111B C8orf48 ACOX3 SLC35G1 ZNF225 WASL GUCY1B1 HYCC2 GPLD1 MAP3K1 DGCR6L AMPH COX15 FRMD4A LAMA4 FAS RAB3IP DMAC1 CYP39A1 GSTM3 MLKL MAP4 WLS GXYLT1 FOXG1 IKZF1 LGALS8 ZNF277 DHX9 ZBED11 TMSB15B ATP11B UNC13D MTF1 ADA CBL FRZB DEPDC4 NEIL3 SH3BP5 MCM4 PRDM11 LRPAP1 PTPRA GNG12 KCTD1 LPAR6 CEP19 GNAI1 TMED10 DEGS2 BDH2 C1orf52 ZBTB38 TRNAU1AP CHD9 PGK1 MYEF2 KCNH8 WNT5A USP47 PCBP2 GYPB TMTC2 CXXC4 UHMK1 PDHA1 ACP2 RAB27A ENTPD4 MDFIC IMMP1L CPNE8 EIF4G1 BPTF MTUS1 ZACN GSDME ETFDH FLT3LG STOX1 IKZF5 POU2F3 SUPT7L TRIM5 QRSL1 FABP7 ARHGAP30 CDK2 TCP11L1 ZNF677 NXPE3 HABP4 TAOK1 BCL7A TSPAN18 ODAD1 DNALI1 RAB11FIP4 DNAJC6 ACSM3 MIS18BP1 PPP1R9A C9orf72 TMCC1 ASXL1 CHRNA9 SPECC1 LRCH1 ESR1 SAMD15 TXNIP PAICS G2E3 PPIP5K2 DSC2 UGCG PPOX BICD1 SLC39A6 SVIP AMER2 HSF2 RBM6 MAML2 TGIF1 LHFPL6 YME1L1 NAP1L5 CDK6 KATNAL1 KCNT2 NCAPG HTR7 ZNF680 MBD1 SPA17 ZFAND4 TRIM13 SP5 ANKRD50 GPAM MTM1 CTNNA2 JCAD ZYG11B XPNPEP3 CLCN5 CRACD BTN3A3 PROSER2 NME5 MORN1 LILRA4 KDM1B NR2F2 VAMP4 ARHGEF3 ID4 TNS3 SH3KBP1 OSBPL11 KMT2A PPP4R3B PLA2G7 U2SURP NMT2 MTERF2 GTF3C3 DACT1 DNAJA4 RNF146 LUZP1 IZUMO2 GSK3B CAMK2D TC2N INSC COG6 PRKRA GK EFHC2 DEPDC1 MMAA NIN RUNX1T1 ZNF518A PIK3R3 PRODH2 MMP14 ZBTB46 ANKRD45 ATXN7L3B CAND1 ABCA1 DCAF10 GPSM2 TMEM200C HECTD1 CEBPZOS AKT3 RNGTT H2BC12 SLC30A1 NUDT16 MRPL50 EZH1 TMEM253 TFAM BCHE TPGS1 LRRN3 TEAD1 FBXO28 ZSWIM6 CEP57L1 MAP3K9 PDS5B SNAP23 PTPN4 CALD1 DLK1 CD1D CHST15 ALPG TBC1D9 CRYBG2 SERINC2 DUSP26 EFCAB7 TMEM132D ANGPT1 FAAH PPP1R3C AGBL3 GSTA4 NPEPPS RSBN1L DDX60L TSTD1 ZNF302 SMAD2 BRWD1 CORIN PPP1R3D MAVS SMYD2 DRC11 MATR3 EPB41L5 BACH2 PKNOX2 INCENP HGSNAT ARIH1 C2orf76 ASB7 TBC1D15 NOVA2 SVIL ASTN1 EPRS1 PRKD2 GTPBP8 BNC2 CNKSR2 TBC1D12 ZNF501 GTF3C4 NAA50 GNG2 ZNF808 LSAMP CDH9 ZNF609 TNFSF11 CCDC167 WDR89 CAPS2 WDR47 ASB8 SLC25A21 LASP1NB MR1 LEPROT BCL6 NR2C1 MACC1 LYPD6 HEY2 SQLE ZNF562 EDNRB FPGT TMEM106B ZXDC MTURN SETBP1 HAMP SCGB3A2 PRKAA2 SECISBP2L GLIS3 TFDP2 BTN3A2 C16orf46 SLC1A6 FZD2 GPR180 TEAD2 FBXO16 LYRM4 NEDD1 THBS1 LARP1B MAPK10 ACTR2 NAIP ANKRD12 PRPF6 PRKAA1 PSMD5 ZNF24 FGFR2 RWDD2B NEK1 MCCC2 SSBP2 MDC1 BMPR2 TPPP2 MCOLN3 ZBTB20 WDR20 AGPS FGD6 PSMA5 SYT11 GAS1 KANSL1L PIK3CA IRX3 CELF4 DENND5B ZNF341 PRDM15 KCNB1 FAM149B1 YTHDC2 CHN2 CAPRIN1 AP5M1 MTMR6 MTRF1 TNFSF14 GRM3 HSD17B11 GOLIM4 DCX RALGAPA2 ELN KIRREL1 ARHGAP31 MLLT3 ADA2 SPATA21 PDLIM5 USP36 IRF2 WNK1 IFIT1 ZNF616 AKR1E2 TSC22D1 DHX30 TET2 CDC42BPA CPXM2 ITGA4 ENAH LY6H PTPN6 SIX3 CAMK2N1 AMZ1 ZNF678 FBXO8 FBRSL1 PRSS23 TMEM35A RNF130 ZFP37 TMED5 NXT2 MAP2K4 IRS1 NALF1 ACACB C1orf216 TTC6 LIPG ZNF175 PIN4 SLC15A4 CHODL SLC25A46 RASSF3 PAMR1 COL13A1 TNFAIP8 ZC3H7A PNRC2 SESN3 PLEKHB1 PRKCH ZNF862 IFT70A IGFBP5 ENPP1 RTN1 VSIG1 EDEM3 TRMT10A MIA2 NPR2 SKAP2 PHF7 KHDRBS2 KIF21A LRP2 FBXL14 ROR2 TBX1 SMC3 NPAT MIB1 SMIM17 CRYGD SULT1C2 PLA2G4C KPNA3 SLC44A1 INSM1 MYO1D TTC28 SC5D ZNF660 SLC22A6 KCNAB1 ANK2 LXN CD47 VTI1A CDCA2 ACBD3 FRMD3 KLHL13 BMP2K PABPC4L ARL10 MBOAT2 BORCS5 NSG2 CPEB2 SLC6A17 THAP10 MBTD1 DPPA2 CBX7 DCBLD2 PTER ERGIC2 ZNF684 ZNF785 KLHL8 SOX11 RAB22A ST8SIA2 FOS TRIM8 FCHSD2 PXMP4 CCDC50 SRGAP2 FRMD6 RBFOX2 GDF11 NEDD4 FAM114A1 ASXL2 ING1 TTC14 WIPF1 DNAJC27 NKAIN3 MEIOC NR1D2 ZC3H6 ABCC5 CIRBP FAM53A TRPS1 UQCC1 ESS2 TMEM252 DRC8 DENND1A DPP6 CRYZL1 VPS13C SYNJ1 GALNT16 PABIR3 KIZ SEC14L4 RPS6KA3 SUPT16H ACTG2 FBXL13 ZBTB24 DNAJB4 SPATA6 PLIN4 RASGRP1 PRPS2 NOVA1 USP51 NRIP1 MIB2 LRRC10B CDC5L GPD1 LRCH3 ZMYM5 ZNF81 GREM1 ANXA4 QPCT MGST1 GRHL1 SMOC1 KLHL27 RNASEL LRRC34 FRS2 ZNF396 STXBP5 ABCB6 C3orf70 PTPRO TUT4 TPD52 ATG2B GMEB1 PLCXD2 TTLL7 TMEM259 SEC22A CDC37L1 NTN4 LRRC3B PTX3 GPATCH11 BROX ZNF713 EPHX2 RAPGEF1 TCERG1L PLCG2 OPRK1 PTN DACH1 DDX52 PTCRA TTC39B CDC42EP4 VGLL3 MCTS1 SLC10A4 SANBR PAFAH1B1 CCDC181 MEOX1 KDM5A OTUD4 BBX SKIDA1 PC ITPRID2 JUND KIF16B IFI16 EXT1 POU3F1 TSFM NUP58 MOCS2 RAB31 CCDC152 PSPH ZNF555 C4orf33 USP49 SLC39A4 SATB1 CSRNP3 SIRT4 GABRB2 IFT25 GNRH1 THAP6 RAB18 EGR1 MLLT10 ERC1 RBM5 NRXN2 MYORG SEMA5A TMOD3 ESRRG DUSP16 SPAG11A MSRB3 NBPF20 SCAPER SETD2 VWDE PSME4 NUP43 LDHC MCC ZNF654 REXO1 CYLD SNRNP48 CAMTA1 LINS1 ADAMTS3 C14orf93 GATC AGFG1 ARHGAP29 TMEFF2 PPM1K SRR LNPK EGR4 ADAM23 STON2 SEPSECS CBLB C16orf95 FYN KANK2 GRHL2 IQGAP1 OPN3 SLC29A2 PTPRD FAM13C BCAP29 CCL24 RTKN2 EIF3E GARIN1B C6orf136 HS3ST3B1 CEP162 PLAGL1 TAF15 NCAM1 BOD1L1 STX12 LILRB3 FCGR2C RAB39B DCHS1 ABI2 TMEM67 LRRC61 GNAS WBP4 IFI6 COIL COX11 RPS6KA2 CCN2 GSTT2 CEP68 PANK4 ZNF311 LAMTOR5 TEK GRIA1 RFX7 PARP11 LRRC17 ATG10 GPALPP1 SLFN13 CFAP91 TADA2A TRIB2 COL22A1 ZNF124 SMOC2 NCOA1 PRSS33 RAB2A GLMP AMMECR1 CCDC71L ATP8A2 IFIH1 KIF1A NCKAP5 CNTFR HOOK3 SLC12A1 GNE CLEC10A FHL1 FNBP4 STOX2 TMEM144 INPP4A HIPK2 ODF2L ZFHX3 MAP4K4 STRN ZNF236 PHC2 PTCD2 PROX1 RAP1GDS1 CARMIL3 FBN2 AOX1 DEF6 TPR WNT4 FBXO30 CNTLN MAP1B ZNF800 FER EHBP1 PIERCE2 NSD1 ENPP7 BAZ1A MAGI1 RAB33A CSNK1D CCDC185 RUFY2 GNA14 POP1 ERO1B SLC9B2 PLEKHM3 PRDM2 PDP2 SENP8 CCDC169 DNAH6 KIAA1217 PLEKHA7 C4orf46 DMXL1 ZNF343 LIPT1 GPR137 PDE4B CCDC66 SVOP LIN37 ALG9 FASN FILIP1 SOAT1 CCDC32 ADGRG5 PRSS35 KAZN SLC60A2 TP53INP1 TMOD2 GPBP1L1 CBX5 MOSPD1 RFX4 FUBP1 CDKN1C DELE1 SLC25A36 LIFR TMEM47 KIF18A ABHD10 GSTT1 NEK9 COMMD3 HLA-C ARL15 STAM2 KDM7A TMEM218 SEMA3C ISYNA1 GHRL ARID4A ZBTB41 USP3 KIF23 TYW3 FIGN CCDC60 ROCK1 C1orf94 RBM24 SNCG CPLANE1 CITED2 FKRP ZFR FST GLCE SCAND3 FCHO2 USP27X ZNF107 TMEM237 FLRT3 ENPP2 SPATA7 G3BP1 MN1 MEGF9 GOSR2 TMPO FCER2 SEC63 HMGCLL1 FAM20C PLA2G4A FCF1 MAN1A1 CDC27 WDR62 ZNF350 QKI KBTBD7 GPATCH2 AGGF1 PLXDC2 GAS2 PSEN2 TRO CNKSR3 HOMER2 RNPC3 GREB1 BPNT1 PPA2 CNST PKLR PNPLA8 YTHDC1 IRX1 FGFR1OP2 ZNF397 DIAPH2 UBFD1 ARFGEF3 DNAJC12 COMT EFNB2 SIKE1 BRIP1 DLG1 NMRK1 RIPOR2 AKAP13 PCGF5 CDH11 BBS2 ATXN3 NBN PFKFB2 IFNGR1 IQSEC2 SYT5 MAP2 PATJ SCAI ZNF805 TMEM163 ARK2C SMIM3 IL20RA NAPEPLD MYRF LRTM2 ZNF559 KCTD21 MEF2C SAMHD1 CCDC15 PEX13 ARID1B RNF144A NRXN3 HLA-DMA S100A13 NAT16 EEA1 TNFRSF11A NES EPPK1 BRWD3 DLC1 MTHFD2L TRIL IFIT5 HOXC4 SF1 SEC23B ZNF589 AANAT PPP1R16A KHNYN ELOVL6 ODF2 ZNF521 LCOR N4BP2L2 SLAMF7 ZER1 LIG4 SON CHSY3 GAD1 TMEM134 STYX PXK CDH2 NR1H3 PPFIBP1 DMD SHOX2 TSPAN5 PTPRN2 ANGPTL8 MRPL30 RBMS3 RUFY3 GSN PRICKLE1 SFT2D1 TSLIG2 AP1S3 COL2A1 RORA SRSF11 AGBL4 ZNF519 H1-2 PDLIM4 SLC30A9 ECHDC3 RCBTB2 TMEM14A ZC3H14 ACOX1 FOXO3 RPP30 RAPGEF6 ZFP57 TXNDC17 MMP16 CUL5 ZNF704 PSPC1 SESTD1 LMO4 SPART DENND4A DNAJC15 QTMAN GPR37L1 NUDT12 KCTD6 PHLDB2 MFSD8 DPEP3 PTBP3 NRG1 ZNF516 MYO9A KAT6B RIT1 NCAPD2 SORD ZNF449 CEP128 LUC7L3 ARHGEF6 PDE5A SPAG8 TAFA5 BUB1 SKIC3 PCNX1 IRF5 ILDR2 C19orf33 ARHGEF7 WNT10B ZMAT3 TCEAL7 CYB5B LLPH ZNF451 EEF1AKMT2 SH3BGRL RAP2B ARHGEF26 EXO1 RASSF4 MPPED2 NMUR1 GAREM1 C17orf100 PNPLA3 PHF21A ZBTB10 REL JRK MAP3K8 LLGL2 SENP1 KCP DEPDC7 NRIP3 MEX3B MIOS DNAAF5 CLCN4 TM4SF18 IAH1 MED13L PHACTR1 KLHL24 MATCAP2 AFG2A SLX4 LDAF1 CTNNA1 CDT1 CCDC93 LGR4 IFT54 LCA5 ERICH5 NFIL3 SLC2A12 WASHC4 PTPN12 VCPIP1 CCNE2 EIF2AK2 ALG10 TEX35 MOB1A NDUFS1 GALNT10 AASS GON4L NGRN C10orf88 TASOR ALCAM HDDC2 SCD5 IL25 PROK2 ZNF585B ACOXL EPB41L1 TMF1 ZNF880 AUTS2 NPTX1 RNF169 SMCHD1 NEK2 SNX8 OXSM CPEB4 NKTR NAALAD2
Column: 13287_2016_449_MOESM2_ESM.xlsx-Suppl_Table6-Unnamed_5

Genes (584): MBP ZBTB20 RBPMS ARK2C NRP2 ING3 NEDD9 AMIGO2 FBLIM1 ZNF562 MAP2K6 SLC15A4 SH3GL2 MT-ND2 CCNG2 SP1 ZEB2 PHACTR2 IRX2 PLD5 POU3F1 NRGN ENPP5 IL6R THAP2 SNX5 BAMBI PKDCC AMOTL2 HMCN1 ST8SIA2 EPHA3 TM4SF18 ZNF529 RGS7 TNFAIP6 C19orf33 KLF6 MYO1D RIT2 OGT APOBEC3B VCAM1 SVIP ZCCHC18 SPATA7 ASTN1 RAB33A POLI TMTC1 PTX3 CYP39A1 PAQR9 LRRC34 RUBCNL FBXL16 TTC39C UTY LHFPL6 NPTX1 MAGEE1 FRY PPARA SCD5 DUSP16 MIPOL1 SLC2A12 PURG DUSP5 CCNL1 CDH8 NRF1 GEMIN8 FNIP1 EGR1 DLK1 FHL1 IER2 STRBP QDPR RGS5 C3orf70 MAP3K2 TEK CAMTA1 TTC39A GRIN2A CLDN23 EIF2AK4 GXYLT2 RNF144B GRAMD1C PRKCH VPS13C ATF5 KCNC1 CPNE8 DORIP1 ZNF813 SLC25A53 ENAH EPPK1 MTURN KDM5D ZFX NMNAT2 UNC5B CCDC32 FOXC1 CA11 NODAL KATNBL1 MYL9 EID3 IFT25 CHN2 KLF5 DCAF12L1 SPIRE1 BNC1 ZNF248 NEXMIF ACACB TRIP11 CTNNA2 SOX11 CLDN7 FABP6 LRIG2 FAS NR2F2 PON1 RBM24 IER3 SLC9A7 QNG1 SLC9D1 UNC5A METTL21A MYB SHISA9 CHM VAV3 GARIN1B MRPL50 DCX ZBTB24 EPM2AIP1 PCMTD1 SEMA5A SSH2 NLGN4Y TBC1D9 XG SENP7 SLC7A5 CAMK2N1 ZNF8 ASCC3 COL1A2 TTC33 TOX2 C18orf54 CSMD2 HOXA1 GALNT13 HUS1B LRBA FRRS1L ZNF519 COL13A1 MDFIC VIM CDC50B REC8 MAFF TRPS1 PLP1 TCEAL7 CALCA MPP1 PKNOX2 RADX KLHL24 SNCAIP HSF2 SPON1 LMCD1 L3MBTL1 ECSCR ASXL3 SPART STEAP1 VGLL3 ADRA2A PDK3 ACOXL HPS1 PDE7A BICD1 ARHGEF19 SKIL HFM1 SLC24A2 GRHL2 NKAIN3 KLHL13 EGR2 FAM53A HECA SELENOP PDGFA IRX5 GADD45B STON1 COL2A1 MPPED2 USP9Y CCDC169 FOXA2 GDF3 SAMD13 PSPH NEXN PCDHB16 GPR161 CELF5 PIN4 LOC728392 ZFP36L1 ZNF300 ATP1A2 NRG3 GPX2 SHOX2 OPN3 TNFRSF19 PDE5A MCOLN3 BTN3A2 RPS4Y1 TIMP4 SH3YL1 RHBDL3 ST8SIA1 ZNF25 SLITRK4 GOSR2 TSPAN7 DIP2C SPOCK1 CCN1 SESN3 SOX17 GRK5 PCGF5 TDRD7 TRIM24 PLCL2 ZNF311 AIM2 PTPN4 SLC16A14 ZNF649 KITLG PITX2 ADGRG5 ANO4 SSBP2 ZNF264 FN1 PDE10A RAPGEF2 PRKX CHRM3 THBS2 IFIH1 ZNF585A NDNF SCIN WSB1 MAP6 FOS NFIA JUN EXPH5 MYLK AR HOXD1 MIXL1 GSTA4 PPA2 VWDE TMEM87A LPL FBN2 ERAP1 CNRIP1 PPM1E AP1M2 HTR7 GCLM PDE3A ZNF652 ZNF606 ZNF704 LSM8 DAAM1 ZNF385B ZNF44 QKI SHISA6 DOCK1 CDH9 RALGPS2 APLNR RNF144A RAB3C STXBP5L APCDD1 CSRP1 HEBP1 RUNDC3B MYL12A RPGRIP1L STOX1 SCAPER DZIP1 PAK5 PTCH1 PDLIM5 PTPRO MEGF9 PIK3CD KCNS3 YPEL1 RHOU ZNF148 FAM241A BEND5 JMY FOXG1 TMEFF2 TBX15 EME2 MN1 MYCL LAMA4 DAZL CNTNAP2 HHEX HELB ATP8B3 SLC18A2 IAH1 B3GNT7 RHOB CAMKK2 PPP1R3B CHCHD2 MBD5 PLEKHH2 GSTT1 PTPRN2 MCL1 FUS PPM1L SPAG9 ACTA1 C12orf56 SOS1 PGM2L1 EPHA7 DPYSL4 ANTXR1 ELMO1 EGR4 RSBN1 SLC1A2 LOC389831 EGR3 FOSB IRX3 SHISA3 WDR41 DDR2 LYPD1 TMSB15B TESMIN CXCL5 CBX7 AGPAT3 KIF1B MAP3K13 ZNF605 PDLIM3 SCNN1G RNF182 DUSP1 CCDC177 FAT3 FRMD4A PSMB9 GNG4 ITGB8 TAGLN PIK3R3 HNRNPA1 COMMD3 ZNF585B PCDH10 EIF1AY GDPD1 EOGT TC2N MED23 XKR4 DDX3Y KLF4 ATP8A2 PCDHB5 KBTBD11 CTCFL LHX8 PDZD4 ZFP30 NEURL1B TMEM151B CCDC110 BTBD8 LRRC8B TMEM255A CRYBG2 RNF130 TPBG CTSF NOG SNAI2 THBS1 FKBP7 PAMR1 PAQR5 CD36 APOA2 RIGI SLC6A15 GLTP GPSM2 C14orf132 ACSM1 STMN3 TNIK ZFY CRACD ZBTB46 PAK3 COLEC12 TAP2 DHRS2 AKR1C3 SYT13 PDK1 MEIOC VSIG1 ZNF559 MAL2 PLCXD2 CLCN4 IDH2 AMN1 CCN2 PDYN NFYA TTLL7 N4BP2L1 CDC37L1 PABPC5 TNMD SLC1A1 PRDM1 SRPX PLK2 ZFYVE16 CYP27C1 IRX1 TXNIP NOVA2 PRSS23 OVOL2 MAF HS3ST3B1 MAP3K8 CCDC71L PLEKHA2 CAT RNF150 ZFP42 RGCC CDA MICAL1 ZFHX4 ADAMTS19 HLA-DPA1 SACK1B MT1G IL17RB PIWIL2 STRA6 SPTLC1 TRIM61 MT1E CFAP95 LIN7A SRR CER1 ATL1 SUPT20H SYT4 EPHA2 IFIT3 ZNF558 SLC38A4 DTX3L IGFBP7 CIRBP MLLT11 PRELID2 MOB3B DDX60 RALGPS1 DPP10 ZNF677 ARC DDX60L ARL4C FGF4 EOMES RBM8A TPM1 GABRB2 TRPC6 CNIH3 BMP2 ACTG2 BOC ECRG4 CFAP300 RTN1 SYT11 ZBTB10 TIAM1 SRSF3 RASSF4 S100A6 LY75 PLSCR2 GATA6 FILIP1 MACC1 CAPS2 SLC25A36 GLCE ZNF709 SLC44A5 C2orf80 NPAS4 CFAP96 ELL2 CYB5A SRY GSTT2 COL5A2 PARM1 HLA-DQB1 LRCH2 MAPK10 NRXN1 SIRT4 ZNF680 JAM2 ZNF555 SMKR1 ARGLU1 LUC7L
Column: 13287_2016_449_MOESM2_ESM.xlsx-Suppl_Table6-Unnamed_9

Paper: PMC5203708 (part 2 of 2)
